Source: Rummagene, which extracts columns of genes from supplementary tables. Genes are given as human symbols even where the study used another organism, and not in the table's order.

Genes (5): DUSP16, DUSP4, ECI2, PCK1, PLPPR5
Column: 12864_2021_7679_MOESM6_ESM.docx-0-Gene
Caption: manufacturer instructions. The qRT-PCR was performed using the SYBR Green method in a LightCycler® 9**6**  Additional file 6: Table S6. qRT-PCR primers

Genes (94): ABHD12B, ACSL1, ADA, AGPAT4, APOB, ARFGEF3, ARRDC4, ASB5, B4GALNT4, BOC, BRINP1, CABCOCO1, CACNA1D, CAPN13, CBX2, CDT1, CFAP58, CHRNA2, CIDEC, CILP, CRELD2, CRHR2, CUX2, DIPK1B, DNAJB13, DRP2, DUSP4, ECI2, ELF3, ENPP7, EPHA3, FAM180B, FANCC, GABRA3, GJA1, GLRA1, GMPPB, GNPAT, GPAM, GPC5, GPR27, GRM2, GUCY1A2, HACE1, HRH2, IMPG1, LGALSL, LRFN5, LRIG1, MAP3K8, MBOAT2, MCM2, MFGE8, MOCOS, MVB12B, NEIL3, OSBPL3, PACRG, PCK2, PEMT, PFKL, PI16, PLOD2, PLPPR5, PLXNA2, PTPRQ, PTRHD1, PXYLP1, RAD54L, RBM38, REN, RERE, RFC3, RND2, RNH1, RYR3, SATB2, SERINC2, SLC16A2, SNRPF, SOCS3, SPINT1, SULT4A1, SVOPL, TENM2, TMEM120A, TMEM177, TMEM35B, TRABD2B, UFM1, UNC5A, USH1C, USP4, YIPF5
Column: 12864_2021_7679_MOESM5_ESM.xlsx-Sheet1-gene_symbol
Caption: Estrogen-responsive genes that contain ER-binding sites < **5**  Additional file 5: Table S5. List of genes directly targeted by estrogen

Genes (749): AACS, ABCA12, ABCC5, ABCC9, ABCG5, ABCG8, ABHD12B, ABHD3, ABHD5, ABHD6, ACAA1, ACACA, ACAD11, ACAT2, ACBD5, ACBD7, ACMSD, ACOD1, ACOT12, ACOX1, ACSBG1, ACSBG2, ACSL1, ACTN2, ADA, ADAMTS17, ADAMTSL5, ADCY1, ADSL, AGPAT2, AGPAT4, AKR1C1, ALDH18A1, ALDH3A2, ALDOB, ALG12, ALKAL2, ALPK3, AMPD3, AMPH, ANGPTL3, ANKH, ANKRD42, ANKRD6, ANKRD9, ANKS4B, ANO1, ANXA13, AOC1, AOPEP, APBA2, APOB, AQP11, ARF4, ARFGEF3, ARRDC4, ARSI, ART4, ASB5, ASB9, ASPA, ASPH, ATIC, ATP10B, ATP1B3, ATP6V0D2, B3GALT5, B4GALNT4, BACH2, BARD1, BCL9, BCO1, BDKRB1, BOC, BPNT1, BRCA1, BRINP1, BRSK2, BST1, BUB1, C4orf33, C9orf152, CABCOCO1, CACNA1D, CACNB1, CALHM6, CAMK1D, CAPN13, CAPN5, CARD10, CAST, CBX2, CCDC167, CCDC86, CCDC92, CCNA2, CCNE2, CCT2, CD28, CDC6, CDC7, CDCA7, CDCA7L, CDCP2, CDH23, CDK2, CDK3, CDKN3, CDR2, CDT1, CEBPB, CELF5, CENPH, CENPK, CENPN, CENPQ, CERS6, CFAP20DC, CFAP58, CGAS, CHAF1B, CHCHD10, CHGA, CHIA, CHKA, CHRNA2, CHST4, CHTF8, CIDEA, CIDEC, CILP, CLC, CLDND1, CLSPN, CNGB3, CNIH3, CNR2, CNTF, COL18A1, COL4A6, COPB2, COPE, COQ10B, CORO6, CP, CPAP, CPB2, CPN1, CPQ, CPT1A, CRAT, CREB3L3, CREBL2, CRELD2, CRHR2, CROT, CS, CTBS, CTR9, CUX2, CYP4V2, CYP51A1, CYP7A1, DAD1, DAGLA, DBI, DCLRE1B, DDO, DDX11, DHCR24, DHCR7, DHFR, DHRS3, DHRS7, DHTKD1, DIO2, DIPK1A, DIPK1B, DNA2, DNAJB11, DNAJB13, DNAJB5, DNAJC12, DRC7, DRP2, DSCC1, DTL, DUSP14, DUSP16, DUSP3, DUSP4, DYNLT3, E2F1, E2F7, E2F8, EAF2, ECE1, ECI2, ECT2, EDA2R, EDIL3, EGFR, EHHADH, ELF3, ELL2, ELOVL2, ELOVL5, EMILIN2, ENPEP, ENPP7, EPHA3, EPHX2, ERG28, ESCO2, ESYT3, ETFBKMT, ETNK2, ETNPPL, EVPL, EXD3, FABP3, FABP4, FADS1, FADS2, FAM110B, FAM110C, FAM114A1, FAM13A, FAM13C, FAM180B, FAM222A, FANCC, FANCD2, FANCE, FANCF, FANCG, FASN, FBF1, FCGBP, FDFT1, FEN1, FGGY, FIGNL1, FMO4, FNIP2, FPGS, FRS3, FSAF1, FUCA1, G0S2, GABRA3, GALE, GATA5, GATM, GBA2, GCLC, GCNT2, GDA, GDAP1, GDPD5, GFRA3, GFUS, GGACT, GGT7, GINS1, GINS2, GJA1, GJC1, GLDC, GLRA1, GMPPB, GNG5, GNPAT, GPAM, GPC5, GPD1, GPR27, GPT2, GRM2, GSTCD, GTF2IRD1, GUCA1A, GUCY1A2, GUCY2C, GXYLT2, GYS2, HACE1, HADHB, HAO2, HBEGF, HDAC4, HECTD2, HELLS, HHIPL1, HKDC1, HMGCL, HMGCR, HMGCS1, HNF4A, HORMAD2, HPF1, HPSE2, HRH2, HS1BP3, HS6ST3, HSD17B12, HSD17B7, HSP90B1, HTATIP2, HUNK, HYOU1, HYPK, ID2, IDH1, IDH3A, IDO2, IGFBP1, IGFBP2, IGSF10, IGSF21, IKBIP, IL1R1, IL22RA2, IL4I1, IMPG1, INHBA, IP6K2, IRF6, IRS1, IRS2, ITGB6, ITPA, KANK4, KCNE2, KDELR2, KIAA0040, KIAA0930, KIF15, KIF24, KIF3C, KIF4A, KIFBP, KLF13, KLF9, KLHL3, KNTC1, LAMB4, LAPTM4B, LCAT, LCT, LDHB, LEAP2, LGALSL, LGR5, LIG1, LIMA1, LIMK2, LIPC, LMLN, LPAR3, LPIN2, LPL, LRFN5, LRIG1, LRP6, LRRC59, LSS, LYG2, LYPLA1, MAD2L1, MAMDC2, MANF, MAP3K7CL, MAP3K8, MAP4K4, MAST2, MASTL, MATCAP1, MBOAT2, MC5R, MCM2, MCM3, MCM4, MCM5, MCM6, ME1, MELTF, METRN, METTL21A, MFAP3L, MFGE8, MGP, MIB2, MIS12, MLEC, MLH1, MMP23B, MMS22L, MOCOS, MOGAT1, MPC1, MPND, MRPL15, MRPL3, MRPL38, MSMO1, MT4, MTBP, MTHFD1, MTHFR, MTMR4, MUC13, MUSK, MUSTN1, MVB12B, MVD, MYCL, MYH14, MYOM1, MYPN, N4BP2L1, NCALD, NCAPD3, NCAPG2, NCAPH2, NCEH1, NEIL3, NEK3, NEURL1, NGFR, NID1, NIF3L1, NIP7, NIPAL2, NMRK1, NOG, NOX3, NPTXR, NR3C2, NRSN1, NSDHL, NSMF, NT5DC2, NUDT8, ONECUT2, ONECUT3, ORC5, ORMDL3, OSBPL3, OTC, OTOP1, P4HB, PACRG, PACSIN1, PANK1, PAPLN, PAPPA, PAQR5, PAQR7, PARP1, PATL2, PAX1, PCGF3, PCK2, PCSK6, PDE11A, PDE6B, PDE8A, PDHA1, PDIA6, PDK4, PDPR, PEMT, PES1, PEX1, PEX11A, PFKL, PGAP4, PGK1, PGM3, PGM5, PGP, PHF19, PHOSPHO1, PI16, PIK3IP1, PIKFYVE, PISD, PLIN1, PLIN2, PLOD2, PLPPR5, PLXNA2, PLXNB1, PODN, POLE, PPARA, PPARGC1A, PPARGC1B, PPDPFL, PPP1R14D, PPP1R17, PPP1R1C, PPP1R3B, PPP1R3C, PPP2R2C, PPP4R4, PPTC7, PRIM2, PRKCE, PRLR, PRMT2IP, PROK2, PRRG4, PSME4, PSMG2, PSPH, PTP4A3, PTPN2, PTPRQ, PTPRU, PTRHD1, PXYLP1, QPCT, RAB10, RAB19, RAD23B, RAD51, RAD52, RAD54L, RARA, RASD1, RBL1, RBM38, RBP4, RBPJ, RBPJL, RCN1, REN, RERE, RETSAT, RFC3, RFLNA, RFWD3, RHOBTB1, RHOF, RIF1, RIMBP2, RND2, RNF186, RNH1, ROBO1, RPA2, RPL3L, RPN2, RRBP1, RRM1, RRM2, RSU1, RTN1, RYR3, S100B, SALL3, SANBR, SATB1, SATB2, SCAP, SCD, SCLT1, SCN3B, SEC13, SEC22C, SEC24D, SEC61A1, SEC61B, SEC61G, SELENOM, SERINC2, SERPINF1, SFRP1, SGK1, SGMS2, SH2D1B, SHC4, SHH, SHROOM3, SIGIRR, SIGMAR1, SKA3, SLC15A5, SLC16A1, SLC16A2, SLC16A5, SLC1A6, SLC1A7, SLC20A1, SLC20A2, SLC22A15, SLC22A23, SLC22A4, SLC23A3, SLC25A25, SLC25A30, SLC25A33, SLC25A42, SLC25A48, SLC26A1, SLC26A2, SLC26A9, SLC2A12, SLC35B1, SLC35E4, SLC49A3, SLC4A9, SLC52A3, SLC5A10, SLC5A3, SLC7A11, SLCO4A1, SMC2, SNRPA1, SNRPF, SNX20, SNX5, SOCS3, SOS2, SP5, SPC25, SPDYA, SPIDR, SPINT1, SQLE, SRD5A1, SREBF2, SRMS, SRPRA, SSR1, SSTR1, SSX2IP, ST3GAL2, ST3GAL3, STARD4, STARD5, STAT4, STBD1, STC2, STK32B, SUCNR1, SUCO, SUFU, SULT1B1, SULT4A1, SUN2, SUPT3H, SVOPL, SYBU, SYCP1, SYCP2L, TAAR1, TADA2A, TBCA, TBCEL, TBL2, TC2N, TCIRG1, TCN2, TECTA, TENM2, TERF1, TESMIN, TF, TFRC, TGM4, THRSP, TIMP2, TK1, TLCD5, TLDC2, TM4SF19, TM6SF1, TMC2, TMED3, TMEM116, TMEM120A, TMEM150A, TMEM177, TMEM35B, TMEM37, TMEM41B, TMEM63C, TMEM86A, TNFRSF21, TNFRSF6B, TOP2A, TOR3A, TRABD2B, TRIM24, TRIM47, TRIM63, TRIP11, TRIP13, TRPA1, TRPM1, TRPM5, TRPM6, TRPV1, TRPV3, TSHB, TSKU, TSSC4, TTPAL, TUBB, TUBB4B, TWF1, TWNK, TXNDC5, TYMS, TYSND1, UFM1, UGDH, UGP2, UHRF1, ULK1, UNC5A, UROC1, USH1C, USP3, USP36, USP4, VEGFC, VEGFD, VNN1, VSNL1, VWDE, WASHC3, WNT4, WWP1, XDH, XIRP1, YIPF5, ZBTB16, ZBTB42, ZFHX4, ZFPM1, ZFYVE28, ZNF367, ZNF692, ZP1, ZRANB3
Column: 12864_2021_7679_MOESM2_ESM.xlsx-diff-mRNA-gene_name
Caption: of 15,556 protein-coding genes were identified. Among them, 540 genes were significantly upregulated and 4**2**  Additional file 2: Table S2. List of estrogen-responsive genes

Paper: PMC8190866
